Paper: PMC12153373
Gene lists read by software from the paper's tables and supplementary files (Rummagene). Names were converted to human gene symbols, whatever the organism studied; row order is not kept.

Column: main.nxml-Table_1-Target
Genes (7): CD36 FASN HK2 HMGCR IDO1 MYC PKM
